Gene lists read by software from the paper's tables and supplementary files (Rummagene). Names were converted to human gene symbols, whatever the organism studied; row order is not kept.

Genes (10): BRAT1, SDK1, AK3, CREM, CDH4, SDE2, ABCG2, MOB1B, ABHD4, PRAMEF4
Column: ijms-26-10615.nxml-Table_A1-Gene; ijms-26-10615.nxml-Table_2-GENE

Genes (10): CDH4, HDAC4, DOK7, NR3C2, ATXN1, CAT, OCLN, FTO, ACTG1, COG5
Column: ijms-26-10615.nxml-Table_A2-Gene

Paper: PMC12607692
